Paper: PMC4300495 (part 1 of 6)
Gene lists read by software from the paper's tables and supplementary files (Rummagene). Names were converted to human gene symbols, whatever the organism studied; row order is not kept.

Column: msb0010-0774-sd24.xlsx-Sheet1-Affected_Genes; msb0010-0774-sd24.xlsx-overlaps-Identified_genes
Genes (37): ACTN4, ANKS1B, BCAS1, CNTNAP4, DGKZ, DLG1, DLG4, DLGAP1, DMD, ERBIN, EXOC3, EXOC5, EXOC6, GDA, GRID2IP, GRIK2, GRIK3, IL16, INPP1, KCNJ10, KCNJ12, KCNJ15, KIF13B, LPL, LRP2, LRP2BP, MAPK12, MYOZ1, NLGN3, NLGN4X, NOS1, SCN1A, SCN5A, SHANK2, THAP8, TNN, UTRN

Column: msb0010-0774-sd23.xlsx-ASDgenes-de_novo_CNV_ASD-union
Genes (2226): A1CF, A3GALT2, AACS, AAR2, AARS1, AASS, AATF, ABAT, ABCB9, ABCC1, ABCC6, ABCC9, ABHD11, ABHD16B, ABL1, ACACA, ACADS, ACADVL, ACAP1, ACAP2, ACKR3, ACKR5, ACP6, ACR, ACSS2, ACTG1, ACTL10, ADAD2, ADAM33, ADAMTS15, ADAMTS16, ADAMTS8, ADAMTSL1, ADAMTSL3, ADCK5, ADCY2, ADD1, ADGRB2, ADGRB3, ADGRD1, ADISSP, ADM2, ADNP2, ADORA2A, ADPGK, ADSL, AEBP2, AGAP1, AGAP2, AGAP4, AGAP5, AGAP6, AGAP9, AGL, AGMO, AGO4, AGXT, AHCTF1, AHCY, AHCYL2, AHRR, AIFM3, AIPL1, AK2, AKAP10, AKAP17A, AKAP4, AKAP5, AKAP8, AKAP8L, ALDH3A1, ALDH3A2, ALDOA, ALG12, ALKBH5, ALOX12, ALYREF, ANAPC11, ANAPC5, ANK3, ANKLE2, ANKMY1, ANKRD11, ANKRD28, ANKRD34A, ANKRD35, ANKRD52, ANKRD7, ANO7, ANP32A, ANTKMT, ANTXRL, ANXA7, ANXA8, ANXA8L1, AP1G1, AP5S1, APBA2, APLP2, APOD, APOF, AQP12A, AQP12B, ARF5, ARFGAP1, ARFRP1, ARHGAP11A, ARHGAP11B, ARHGAP22, ARHGAP32, ARHGAP9, ARHGDIA, ARHGDIG, ARHGEF25, ARHGEF35, ARHGEF5, ARID1B, ARID3B, ARIH1, ARL10, ARL16, ARL6IP4, ARL6IP5, ARMC1, ARRDC5, ARSA, ARSD, ARSF, ARSH, ARSL, ARVCF, ASAH2, ASAH2B, ASB1, ASB15, ASB18, ASGR1, ASGR2, ASIP, ASMT, ASMTL, ASPHD1, ASPNAT, ASPSCR1, ASXL1, ASZ1, ATG4B, ATOH1, ATP10A, ATP23, ATP2A1, ATP2C2, ATP5F1B, ATP5ME, ATP6AP1, ATP6V0A2, ATP6V0B, ATP6V0D2, ATP6V1F, ATP9B, ATPAF2, ATPSCKMT, ATRN, ATXN1L, ATXN2L, AVIL, AVP, AXIN1, B3GAT2, B3GNT4, B4GALNT1, B4GALT2, B4GALT7, B9D1, BACC1, BAHCC1, BAIAP2, BARX1, BARX2, BAZ1B, BAZ2A, BBLN, BBS4, BCAT1, BCL2, BCL2L1, BCL6B, BCL7A, BCL7B, BCL9, BCO1, BCR, BDH1, BHLHE22, BHLHE23, BHLHE41, BICC1, BICDL1, BIRC7, BLID, BLOC1S1, BMAL2, BMERB1, BMI1, BMP15, BMP2K, BNC1, BOK, BOLA2, BOLA2B, BPIFA1, BPIFA2, BPIFA3, BPIFB1, BPIFB2, BPIFB3, BPIFB4, BPIFB6, BRD1, BRD4, BRD9, BRI3BP, BRMS1L, BSDC1, BSX, BTD, BUD23, C10orf53, C10orf71, C12orf43, C12orf71, C16orf54, C17orf100, C17orf78, C1QL2, C1QTNF8, C1orf216, C1orf94, C20orf144, C20orf173, C20orf204, C20orf96, C22orf15, C22orf39, C2CD5, C2orf76, C6orf120, CA1, CA13, CA2, CA3, CABIN1, CABP1, CACNA1B, CACNA1F, CACNA1H, CADPS2, CALB2, CALU, CAMK2G, CAMKK2, CAPN10, CAPN15, CAPN7, CAPZA2, CAPZA3, CARD19, CARHSP1, CASP14, CATSPERQ, CAV1, CAV2, CBFA2T2, CBLN2, CBS, CBY2, CCDC102B, CCDC116, CCDC120, CCDC127, CCDC136, CCDC137, CCDC22, CCDC24, CCDC28B, CCDC33, CCDC57, CCDC6, CCDC60, CCDC62, CCDC78, CCDC91, CCDC92, CCM2L, CCNB3, CCT5, CD160, CD19, CD226, CD276, CD63, CD83, CD99, CDC14A, CDC25B, CDC45, CDH13, CDH19, CDH20, CDH7, CDHR2, CDHR5, CDIPT, CDK2, CDK2AP1, CDK4, CDK5RAP1, CELF6, CELSR1, CENPB, CEP19, CEP20, CEP250, CEP70, CEP72, CERCAM, CERK, CFAP251, CFAP90, CFTR, CHAT, CHCHD1, CHCHD10, CHD1L, CHD2, CHFR, CHKB, CHMP4B, CHRFAM7A, CHRNA4, CHRNA7, CHRNB1, CHST4, CHTF18, CHURC1, CHURC1-FNTB, CIAO3, CIBAR2, CIMAP1B, CIMAP1C, CISD1, CIT, CIZ1, CLCN5, CLDN3, CLDN4, CLDN5, CLDN7, CLEC10A, CLEC18A, CLEC18C, CLIP1, CLIP2, CLK3, CLMB, CLPB, CLPTM1L, CLSPN, CLTB, CLTCL1, CMAS, CMBL, CMIP, CMTR2, CNBD1, CNBD2, CNDP1, CNDP2, CNGB3, CNPY2, CNST, COG3, COG4, COL16A1, COL19A1, COL20A1, COL6A3, COL9A1, COLQ, COMMD3, COMMD3-BMI1, COMMD4, COMMD5, COMMD7, COMT, COPS8, COPS9, COQ10A, COQ4, COQ5, CORO1A, COTL1, COX4I1, COX4I2, COX5A, COX6A1, COXFA4L2, CPB2, CPED1, CPLX1, CPLX3, CPNE1, CPNE3, CPSF1, CPT1B, CRELD2, CREM, CRHR1, CRISPLD2, CRKL, CRLF2, CRTAM, CS, CSF2RA, CSK, CSMD1, CSMD2, CSNK1D, CSPG4, CSTF2T, CTAG1A, CTAG1B, CTAGE4, CTBP1, CTDNEP1, CTDP1, CTDSP2, CTNNA3, CTNND2, CTTNBP2, CUL2, CUTA, CYB5A, CYFIP1, CYP11A1, CYP1A1, CYP1A2, CYP27B1, CYP4F12, CYP4F22, CYP4F3, CYP4F8, CYP7B1, CYSRT1, D2HGDH, DAP, DBI, DBN1, DBT, DCAF5, DCDC2B, DCTN2, DCXR, DDIT3, DDRGK1, DDT, DDTL, DDX19A, DDX19B, DDX41, DDX51, DDX52, DDX53, DDX55, DEAF1, DECR2, DEFB115, DEFB116, DEFB118, DEFB119, DEFB121, DEFB123, DEFB124, DEFB127, DEFB128, DEFB129, DEFB132, DENND10, DENND6B, DENR, DERL3, DGCR2, DGCR6, DGCR6L, DGCR8, DGKA, DGKK, DGKQ, DHODH, DHRS11, DHRSX, DHX37, DHX38, DIABLO, DIDO1, DIPK1C, DKK1, DLG1, DLG4, DLGAP2, DLGAP3, DLGAP4, DLL1, DMRT1, DMRT2, DMRT3, DNAAF1, DNAAF9, DNAH10, DNAH5, DNAI7, DNAJC14, DNAJC2, DNAJC30, DNAJC5, DNASE1L1, DNM1, DNMT3B, DOC2A, DOCK4, DOCK8, DOK3, DOK6, DOK7, DPH2, DPH3, DPP6, DPP9, DPYD, DRC11, DRC3, DRD4, DRG2, DRGX, DSEL, DSN1, DTNA, DTX3, DTYMK, DUS1L, DUSP14, DUSP15, DUSP28, DVL2, DYNC2I2, DYNLL1, DYNLRB1, DYNLT2, DYNLT2B, E2F1, E2F5, EAF1, EBP, ECRG4, EDC3, EDDM3A, EDDM3B, EDEM2, EEF1A2, EEF1AKMT3, EFCAB8, EFHB, EHMT1, EIF2B1, EIF2S2, EIF3A, EIF3I, EIF4E1B, EIF4E3, EIF4H, EIF5A, EIF5AL1, EIF6, ELF1, ELN, ELP5, EMC8, EMD, EME2, EOGT, EP400, EPB41L1, EPCIP, EPHX3, EPN2, ERAS, ERBB3, ERCC6, ERGIC2, ERGIC3, ERMARD, ESPNL, ESR2, ESS2, ESYT1, ETFRF1, ETNK1, ETS1, ETV7, EVPLL, EXOC3, EXOSC6, F12, FAAP100, FABP3, FAF2, FAIM, FAM120A, FAM120AOS, FAM120B, FAM135A, FAM13C, FAM153A, FAM167B, FAM170B, FAM193A, FAM219B, FAM234A, FAM25C, FAM25G, FAM3A, FAM3C, FAM50A, FAM53A, FAN1, FANCA, FAR2, FARP2, FASN, FASTKD3, FASTKD5, FBRSL1, FBXL16, FBXL20, FBXL6, FBXO15, FBXO21, FBXO36, FBXO39, FBXO45, FBXW10, FBXW8, FCSK, FEM1A, FEZF1, FGD3, FGF11, FGFR1OP2, FGFR3, FGFR4, FGFRL1, FHIT, FHL2, FIMP1, FKBP6, FLI1, FLII, FLNA, FLNC, FMN2, FMO5, FNDC11, FNDC5, FNTB, FOXD4, FOXH1, FOXO1, FOXO3B, FOXP1, FOXP2, FOXP3, FOXS1, FRMD4B, FRMPD2, FRRS1, FSCN2, FSCN3, FTSJ1, FUT8, FZD10, FZD9, G6PD, GABARAP, GABRA5, GABRB3, GABRG3, GAGE1, GAGE10, GAGE12B, GAGE12C, GAGE12D, GAGE12E, GAGE12F, GAGE12G, GAGE12H, GAGE12I, GAGE12J, GAGE13, GAGE2A, GAGE2B, GAGE2C, GAGE2D, GAGE2E, GAGE4, GAGE5, GAGE6, GAGE7, GAGE8, GAK, GAL3ST2, GALNT15, GALNT9, GALR1, GAN, GARIN1A, GARIN1B, GATA1, GATC, GBX2, GCC1, GCC2, GCN1, GCSAML, GDF10, GDF11, GDF2, GDF5, GDI1, GDPD3, GFRA4, GGNBP2, GGT1, GGT5, GGT7, GGTLC2, GID4, GID8, GINS2, GJA4, GJA5, GJA8, GJB3, GJB4, GJB5, GLCE, GLE1, GLI1, GLOD5, GLS2, GLT1D1, GMEB2, GNB1L, GNG13, GNRH2, GOLGA2, GOLGA3, GOLGA4, GOLGA6A, GOLGA6B, GOLGA6D, GOLGA6L1, GOLGA6L6, GOLGA8F, GOLGA8G, GOLM2, GOLT1B, GOSR2, GP1BB, GP6, GPALPP1, GPC1, GPHRA, GPHRB, GPKOW, GPR27, GPR35, GPR37, GPR45, GPR85, GPR88, GPRIN1, GPRIN2, GPS1, GPS2, GPT, GPX2, GRAMD2A, GRAMD4, GRAP, GRAPL, GREM2, GRIA2, GRID2, GRIPAP1, GRK4, GRK5, GRK6, GRM8, GSC2, GSE1, GSPT2, GSS, GSTT1, GSTT2, GSTT2B, GSTT4, GTF2F2, GTF2H3, GTF2I, GTF2IRD1, GTPBP6, GUCD1, GXYLT1, GYG2, GYS2, HACL1, HACL2, HAGHL, HAPSTR1, HAUS3, HBA1, HBA2, HBM, HBQ1, HBZ, HCAR1, HCAR2, HCK, HCN4, HCRTR1, HDAC1, HDAC10, HDAC4, HDAC6, HDLBP, HEG1, HELZ2, HERC2, HES6, HEXA, HGFAC, HGS, HIC2, HIGD2A, HIGD2B, HILPDA, HIP1R, HIRA, HIRIP3, HJV, HK3, HM13, HMGB4, HMSD, HNF1A, HNF1B, HNRNPCL1, HNRNPD, HP, HPCA, HPD, HPR, HPSE2, HRK, HSBP1, HSD17B2, HSD17B6, HSDL1, HSPA12B, HSPA2, HSPB8, HTT, HYAL4, HYDIN, IAPP, ICE1, ID1, IDUA, IFRD1, IFT54, IGFALS, IGLL1, IGSF6, IKBKG, IKZF4, IL17REL, IL23A, IL2RA, IL31, IL33R, IL34, IL3RA, ILKAP, IMMP2L, IMP3, IMPDH1, ING3, ING5, INHBC, INHBE, INO80E, INSYN1, INTS13, IPMK, IPO13, IQCC, IQUB, IRAG2, IRF5, IRF7, IRF8, IRX1, IRX2, IRX4, ISLR, ISLR2, ITCH, ITGA10, ITGA7, ITGB5, ITPA, ITPK1, ITPR1, ITPR2, JHY, JMJD8, KANK1, KANSL1, KAT2B, KBTBD6, KBTBD7, KBTBD8, KCND1, KCND2, KCNG2, KCNG4, KCNH8, KCNJ1, KCNJ5, KCNJ8, KCNQ2, KCNV2, KCP, KCTD11, KCTD13, KCTD20, KCTD4, KDM2B, KDM4B, KDSR, KHDRBS1, KHDRBS2, KIAA0319L, KIAA0513, KIAA0753, KIAA1191, KIF1A, KIF22, KIF23, KIF3B, KIF5A, KIFC1, KIFC2, KLF13, KLHDC7B, KLHL22, KLHL30, KLHL36, KLHL42, KMT2C, KMT5A, KNTC1, KPNA6, KRAS, KSR2, LAGE3, LAPTM5, LARP6, LAT, LAT2, LCK, LCN2, LCP1, LDHB, LEP, LETM1, LGALS9C, LHX1, LIME1, LIMK1, LIMS1, LIMS3, LIX1L, LKAAEAR1, LLGL1, LMAN1L, LMAN2, LMBRD1, LMF1, LMF2, LMNTD1, LMOD2, LMOD3, LOC391322, LOXL1, LPCAT1, LRCH1, LRIG1, LRIG3, LRP1, LRPAP1, LRRC18, LRRC39, LRRC4, LRRC43, LRRC45, LRRC49, LRRC75B, LRRCC1, LRRFIP1, LRRN3, LSAMP, LSM8, LSMEM1, LUC7L, LZTR1, MAB21L4, MACROD2, MAEA, MAFG, MAGED1, MAGED4, MAGED4B, MAGEL2, MAGI1, MAGIX, MALL, MAN2C1, MANEA, MAP1LC3A, MAP1LC3B2, MAPK1, MAPK11, MAPK12, MAPK3, MAPK7, MAPK8, MAPK8IP2, MAPK8IP3, MAPRE1, MAPT, MARCKSL1, MARF1, MARVELD3, MATN1, MAVS, MAX, MAZ, MBD6, MBL2, MBP, MBTPS1, MC4R, MCRIP2, MCTS2, MDFIC, MEAK7, MED10, MED13L, MED15, MED21, MED27, MED31, MED9, MELTF, MET, METRN, METTL1, METTL26, METTL27, METTL2B, METTL6, METTL9, MFAP4, MIEF2, MIF, MIOX, MIP, MITF, MKRN3, MLC1, MLEC, MLPH, MLXIP, MLXIPL, MLYCD, MMP11, MMP17, MMP19, MMP24, MORN3, MOV10L1, MPG, MPHOSPH6, MPHOSPH9, MPI, MPV17L, MRM1, MRPL12, MRPL28, MRPL36, MRPL40, MRPS26, MRPS31, MRPS34, MRPS35, MRPS9, MSANTD1, MSI1, MSI2, MSLN, MSMB, MSS51, MTCL2, MTERF4, MTFR1, MTHFD1, MTLN, MTMR10, MTRF1, MTRFR, MTRR, MTSS2, MUC13, MUC20, MUC4, MVP, MXD3, MXD4, MXRA5, MYADM, MYADML2, MYDGF, MYH11, MYH7B, MYL5, MYL6, MYL6B, MYL9, MYLK2, MYO15A, MYO19, MYO1A, MYO9A, MYOZ1, MYT1, NAA16, NAA60, NAB2, NABP2, NACA, NANOS1, NBPF11, NCAPH2, NCBP2, NCDN, NCK2, NCOA4, NCOA6, NCOR2, NDE1, NDN, NDRG3, NDST2, NDUFA10, NDUFA5, NDUFS6, NDUFV3, NECAB2, NECAB3, NEIL1, NELFA, NEMP1, NEO1, NETO1, NEU4, NEURL4, NFATC1, NFATC2IP, NFIA, NFRKB, NFS1, NHSL3, NICOL1, NINJ1, NIPA1, NIPA2, NKAIN1, NKAIN4, NKD2, NLGN2, NLGN3, NLGN4X, NLRP12, NLRP2, NLRP3, NLRP7, NME3, NME4, NMUR2, NOC4L, NOL4L, NOMO3, NOP14, NOP16, NOS1, NOTCH3, NOTUM, NOX5, NPAP1, NPB, NPBWR2, NPHP1, NPLOC4, NPRL3, NPTN, NR2E3, NRROS, NRSN2, NRXN1, NSD1, NSD2, NSF, NSMCE3, NSUN2, NSUN5, NT5M, NTM, NTSR2, NUBP2, NUDT10, NUDT11, NUDT17, NUFIP1, NXPH4, OASL, OCA2, ODF2, OGDHL, OGFOD2, OGFRL1, OPCML, OPN1SW, OPRL1, OR10H2, OR10H3, OR10P1, OR11L1, OR13G1, OR14A16, OR1C1, OR1I1, OR2A1, OR2A42, OR2A7, OR2B11, OR2C3, OR2G2, OR2G3, OR2W3, OR4M2, OR4N4, OR6B2, OR6B3, OR6C4, OR6F1, OR7C2, ORAI1, ORMDL2, OS9, OSBPL11, OSGIN1, OTOA, OTOS, OTUD5, OTUD7A, OVCH1, OXLD1, OXNAD1, OXT, P2RX2, P2RX4, P2RX6, P2RX7, P2RY8, P4HB, PA2G4, PAFAH1B2, PAGE1, PAGE4, PAGR1, PAK2, PALMD, PAN2, PANK2, PANX2, PAQR3, PAQR5, PARD3, PARD6G, PARG, PARP6, PASK, PAX4, PAXBP1, PCDH15, PCGF3, PCMTD2, PCSK1N, PCSK7, PCYT1A, PCYT2, PDCD1, PDCD2, PDCD6, PDE3A, PDE6B, PDE6G, PDE9A, PDIA2, PDLIM7, PDPR, PDRG1, PDZK1, PEBP1, PEF1, PEMT, PER2, PEX11B, PFN3, PGAM5, PGAP6, PGBD3, PGLYRP2, PHC2, PHF1, PHF10, PHF2, PHF20, PHF23, PHLPP1, PHLPP2, PHRF1, PHYHIPL, PI4KA, PIAS3, PIGG, PIGN, PIGQ, PIGU, PIGW, PIGX, PIGZ, PIK3C2G, PIK3CB, PIM2, PIM3, PIMREG, PIP4K2C, PITPNM2, PITPNM3, PIWIL1, PKD1L2, PKM, PKN3, PKNOX1, PLA2G1B, PLAGL2, PLCB1, PLCG2, PLCXD1, PLCZ1, PLD5, PLEKHA5, PLEKHG3, PLEKHG4B, PLGLB2, PLIN3, PLP2, PLPPR4, PLPPR5, PLSCR3, PLXNA3, PLXNB2, PMEL, PMFBP1, PML, PMM2, PMPCB, POFUT1, POFUT4, POLE, POLN, POLR3C, POLR3GL, POLR3K, POM121, POP5, PORCN, POT1, POTEB, POU3F3, PP2D1, PPCDC, PPDPF, PPFIBP1, PPHLN1, PPIF, PPIL2, PPM1F, PPP1R16A, PPP1R2, PPP1R27, PPP1R36, PPP1R3A, PPP1R3F, PPP1R7, PPP2R3B, PPP3CB, PPP4C, PPP6R2, PQBP1, PRAF2, PRAME, PRAMEF10, PRAMEF11, PRAMEF13, PRAMEF14, PRAMEF15, PRAMEF18, PRAMEF19, PRAMEF2, PRAMEF20, PRAMEF22, PRAMEF4, PRAMEF5, PRAMEF6, PRAMEF7, PRAMEF8, PRAMEF9, PRB2, PRDM10, PRDX3, PRELID1, PRICKLE3, PRIM1, PRIM2, PRKAB1, PRKAB2, PRKG1, PRKN, PRKX, PRLH, PRMT2IP, PRMT8, PROCR, PRODH, PROK2, PROP1, PRPF6, PRPSAP2, PRR35, PRR7, PRRT2, PRSS1, PRSS2, PSKH2, PSMB1, PSMB2, PSMC2, PSMD9, PTGES2, PTGES3, PTGR3, PTHLH, PTK6, PTP4A2, PTPDC1, PTPN20, PTPN9, PTPRA, PTPRD, PTPRS, PTPRT, PTPRZ1, PUM1, PUM3, PUS1, PXMP2, PXMP4, PXN, PXT1, PYCR1, PYM1, PYROXD1, QPRT, R3HDM2, RAB11FIP3, RAB15, RAB17, RAB24, RAB35, RAB40C, RAB5A, RAB5B, RAB5IF, RABEP2, RABL2B, RAC3, RAI1, RALGAPA1, RALY, RALYL, RAMP1, RAN, RANBP1, RANBP2, RAP1GDS1, RASAL3, RASD1, RASSF8, RBBP4, RBCK1, RBFA, RBFOX1, RBIS, RBL1, RBM12, RBM28, RBM3, RBM39, RBM44, RBM8A, RBMS2, RBP3, RDH13, RDH16, RDH5, REC114, RECQL, RELCH, REM1, REP15, RERGL, RESF1, RFC2, RFC5, RFLNA, RFNG, RFTN1, RFX3, RGL4, RGPD3, RGPD4, RGPD5, RGPD6, RGS11, RGS12, RGS14, RGS19, RHBDF1, RHBDL1, RHOF, RHOT2, RILPL1, RILPL2, RIMBP2, RIMBP3, RIMBP3B, RIMBP3C, RIMS1, RMDN1, RNASE1, RNASE6, RNASEK, RNF10, RNF112, RNF115, RNF133, RNF148, RNF152, RNF168, RNF180, RNF182, RNF19B, RNF208, RNF212, RNF24, RNF34, RNF4, RNF41, RNF44, RNFT2, RNPEPL1, ROMO1, ROPN1B, ROPN1L, RPL10, RPL19, RPL41, RPL8, RPLP0, RPLP1, RPP25, RPRML, RPS26, RPUSD1, RSRC2, RTCA, RTEL1, RTL10, RTN4R, RTP5, RTTN, RUBCNL, S100PBP, SACK1C, SACK1G, SAE1, SALL3, SAMD10, SAMHD1, SAMTOR, SARNP, SASS6, SBF1, SBNO1, SCAMP2, SCAMP5, SCAND1, SCAPER, SCARB1, SCARF2, SCCPDH, SCG5, SCLY, SCO2, SCT, SDC3, SDF2L1, SDHA, SDHAF4, SDR42E1, SDR9C7, SEC24C, SELENOO, SEMA5A, SEMA7A, SENP5, SENP8, SERAC1, SERINC2, SERPINB10, SERPINB11, SERPINB12, SERPINB13, SERPINB2, SERPINB3, SERPINB4, SERPINB5, SERPINB7, SERPINB8, SERPIND1, SET, SETD1B, SETD5, SETMAR, SEZ6L2, SF3B3, SFPQ, SFSWAP, SFTPA1, SFTPA2, SFXN4, SGMS1, SGSM3, SH2B1, SH3BP2, SH3BP5, SH3GL3, SH3TC1, SHANK2, SHANK3, SHMT1, SHMT2, SHOX, SHROOM4, SIAH3, SIDT2, SIGLEC1, SIMC1, SIN3A, SIRT4, SIRT7, SKA1, SLA2, SLBP, SLC10A3, SLC12A7, SLC12A8, SLC13A1, SLC13A5, SLC15A4, SLC16A11, SLC16A13, SLC16A3, SLC16A7, SLC16A9, SLC17A9, SLC18A3, SLC1A6, SLC25A1, SLC25A10, SLC25A15, SLC25A25, SLC25A26, SLC25A30, SLC25A6, SLC26A1, SLC26A5, SLC27A4, SLC2A11, SLC2A4, SLC2A4RG, SLC34A1, SLC35A2, SLC35A3, SLC38A5, SLC38A8, SLC39A4, SLC39A5, SLC41A3, SLC47A1, SLC47A2, SLC49A3, SLC4A11, SLC51A, SLC52A2, SLC5A10, SLC5A7, SLC66A2, SLC6A18, SLC6A19, SLC6A3, SLC6A9, SLC71A1, SLC75A1, SLC7A13, SLC7A4, SLC9A3, SLCO1A2, SLCO1B1, SLCO1B3, SLCO1B3-SLCO1B7, SLCO1C1, SLX1A, SLX1B, SMAP1, SMARCA2, SMARCB1, SMARCC2, SMCO1, SMCO2, SMCR8, SMIM12, SMIM21, SMO, SNAP29, SNCB, SND1, SNED1, SNRNP25, SNRNP35, SNRNP40, SNRPD3, SNRPN, SNTA1, SNUPN, SNURF, SNX14, SNX19, SNX33, SNX4, SNX7, SNX9, SOCS6, SOD2, SORL1, SOX12, SOX18, SOX5, SOX8, SPAG4, SPAG6, SPAM1, SPATA6, SPDYE8, SPECC1, SPECC1L, SPEF1, SPEM1, SPEM2, SPESP1, SPIDR, SPN, SPNS1, SPOCD1, SPON2, SPPL2C, SPPL3, SPRING1, SPRYD4, SPSB3, SPTAN1, SPTB, SPX, SRD5A1, SREBF1, SRMS, SRRM4, SRSF9, SSPN, SSTR5, SSX3, SSX4, SSX4B, SSX7, ST14, ST3GAL2, ST6GAL2, ST7, ST8SIA1, STAC2, STAC3, STARD3NL, STAT2, STAT6, STAU2, STEAP3, STH, STK25, STK38, STK38L, STMN3, STOML1, STPG2, STRA6, STUB1, STX1A, STX2, SUCLG2, SUDS3, SULT1A3, SULT1A4, SULT1C2, SULT1C3, SULT1C4, SUMF1, SUN5, SUOX, SUSD2, SUSD3, SUV39H1, SWI5, SYCE3, SYDE1, SYNC, SYNCRIP, SYNGAP1, SYNJ2, SYNPO2L, SYNRG, SYP, SYT15, TAC3, TACC3, TADA2A, TAF1C, TAFA1, TAFA4, TAFA5, TAGLN, TANGO2, TAOK2, TAOK3, TARP, TAS2R1, TAS2R16, TAT, TBC1D20, TBC1D21, TBC1D22A, TBC1D25, TBC1D28, TBC1D3, TBC1D3C, TBC1D3E, TBC1D3F, TBC1D3G, TBC1D3H, TBL2, TBP, TBX1, TBX6, TCEA2, TCFL5, TCTN2, TEKT1, TEKTL1, TENT4A, TERT, TES, TESC, TFAM, TFAP2E, TFB2M, TFE3, TFEC, TFRC, TGFBRAP1, TGIF2, THAP10, THAP4, THAP7, THBS2, THSD4, TICAM1, TIMELESS, TIMM17B, TIMM21, TIMM23, TINAGL1, TIPE1, TJP1, TLCD3B, TLDC2, TLE3, TM4SF19, TM7SF3, TM9SF4, TMED2, TMED9, TMEM102, TMEM120B, TMEM129, TMEM132B, TMEM132C, TMEM132D, TMEM168, TMEM175, TMEM186, TMEM191B, TMEM202, TMEM219, TMEM234, TMEM256, TMEM270, TMEM273, TMEM39B, TMEM45B, TMEM54, TMEM95, TMF1, TMT1B, TMTC1, TMX3, TNFRSF11A, TNFRSF6B, TNIP2, TNK1, TNK2, TNPO3, TNRC6B, TOM1L2, TONSL, TOP3A, TOP3B, TP53AIP1, TP53INP2, TP53TG3, TP53TG3B, TPD52L2, TPPP, TPSAB1, TPSB2, TPSD1, TPSG1, TPT1, TPX2, TRA2B, TRABD, TRAPPC11, TRIAP1, TRIB3, TRIM50, TRIM58, TRIM62, TRIM74, TRIP12, TRIP13, TRMT13, TRMT2A, TRPC4AP, TRPM1, TRUB2, TSFM, TSHZ1, TSLIG1, TSLIG2, TSPAN10, TSPAN12, TSPAN17, TSPAN31, TSPAN33, TSPAN5, TSPOAP1, TSSK2, TSSK3, TTLL8, TTLL9, TTN, TUBGCP5, TUBGCP6, TUFM, TVP23B, TXLNA, TXNDC17, TXNIP, TXNL4A, TXNL4B, TXNRD2, TYMP, U2AF1, UACA, UBA3, UBASH3B, UBC, UBE2D1, UBE2F, UBE2L3, UBE2W, UBE3A, UBL4A, UBL7, UBOX5, UBXN7, UCKL1, UFD1, UHRF1, UIMC1, ULK1, ULK2, ULK3, UNC119B, UNC5A, UPB1, UQCC1, URM1, USP10, USP18, USP27X, USP34, USP54, USP7, UVSSA, UXS1, VAC14, VAT1L, VLDLR, VN1R5, VPREB1, VPREB3, VPS16, VPS28, VPS33A, VPS37B, VPS37D, VPS4B, VSTM4, WAS, WASHC2A, WASL, WBP4, WDFY4, WDR13, WDR24, WDR27, WDR4, WDR45, WDR53, WDR90, WFDC1, WFIKKN1, WIZ, WNK2, WNT16, WNT2, WNT3, WNT9B, WSB2, WTAP, WWP1, WWP2, XAF1, XAGE1A, XAGE1B, XAGE2, XG, XKR7, XPO1, XXYLT1, XYLT1, YAF2, YARS1, YBX2, YDJC, YPEL1, YPEL3, YTHDF1, ZBED1, ZBED4, ZBTB1, ZBTB25, ZBTB39, ZBTB44, ZBTB46, ZBTB8A, ZBTB8B, ZC3H10, ZC3H13, ZCCHC17, ZCCHC2, ZCCHC24, ZCCHC3, ZCCHC8, ZCRB1, ZDHHC11, ZDHHC14, ZDHHC19, ZDHHC7, ZDHHC8, ZEB2, ZFHX3, ZFTRAF1, ZFYVE28, ZG16, ZGPAT, ZMIZ1, ZMYM1, ZMYM4, ZMYM6, ZNF10, ZNF124, ZNF140, ZNF141, ZNF148, ZNF169, ZNF19, ZNF23, ZNF236, ZNF250, ZNF251, ZNF26, ZNF268, ZNF276, ZNF277, ZNF280A, ZNF280B, ZNF34, ZNF341, ZNF346, ZNF362, ZNF383, ZNF407, ZNF488, ZNF496, ZNF512B, ZNF516, ZNF517, ZNF540, ZNF571, ZNF585B, ZNF595, ZNF597, ZNF605, ZNF626, ZNF664, ZNF669, ZNF670, ZNF695, ZNF7, ZNF70, ZNF718, ZNF721, ZNF74, ZNF778, ZNF793, ZNF800, ZNF821, ZNF84, ZNG1A, ZNHIT3, ZSCAN2, ZSCAN20, ZSWIM8, ZWINT

Column: msb0010-0774-sd23.xlsx-ASDgenes-de_novo_CNV_ASD-intersection
Genes (404): ABHD11, ACKR5, ACP6, ACTG1, ADAMTS15, ADAMTS8, ADM2, AGAP2, AIFM3, ALDOA, ALG12, ALYREF, ANAPC11, ANKRD52, APLP2, APOF, ARHGAP11B, ARHGAP9, ARHGDIA, ARID1B, ARL16, ARSA, ARVCF, ASPHD1, ASPSCR1, ATP10A, ATP23, ATP5F1B, ATP6AP1, AVIL, B4GALNT1, BAHCC1, BARX2, BAZ1B, BAZ2A, BCL7B, BCL9, BHLHE22, BLOC1S1, BOLA2, BOLA2B, BRD1, BUD23, C16orf54, C22orf39, CCDC137, CCDC57, CD160, CD63, CDIPT, CDK2, CDK4, CELSR1, CERK, CHD1L, CHD2, CHKB, CHRFAM7A, CHRNA7, CIMAP1B, CLDN3, CLDN4, CLDN5, CLIP2, CLTCL1, CNPY2, COMT, COQ10A, CORO1A, COXFA4L2, CPT1B, CRELD2, CRKL, CS, CSNK1D, CTDSP2, CUTA, CYFIP1, CYP27B1, CYP7B1, DCTN2, DCXR, DDIT3, DDX53, DENND6B, DGCR2, DGCR6, DGCR6L, DGCR8, DGKA, DLGAP2, DMRT1, DMRT2, DMRT3, DNAJC14, DNAJC2, DNAJC30, DNASE1L1, DOC2A, DOCK8, DPP6, DTX3, DUS1L, DYNLT2B, EFHB, EIF4H, ELN, EMD, EP400, ERBB3, ESS2, ETS1, ETV7, FAAP100, FAM3A, FAM50A, FASN, FBXL20, FIMP1, FKBP6, FLI1, FLNA, FMO5, FOXD4, FSCN2, FZD9, G6PD, GABRA5, GABRB3, GABRG3, GALR1, GDF11, GDI1, GDPD3, GJA5, GJA8, GLI1, GLS2, GNB1L, GP1BB, GPHRB, GPS1, GRAMD4, GRID2, GSC2, GTF2I, GTF2IRD1, HDAC10, HERC2, HGS, HIRA, HIRIP3, HSD17B6, IGSF6, IKBKG, IKZF4, IL17REL, IL23A, IL33R, INHBC, INHBE, INO80E, ITGA7, KANK1, KAT2B, KCNH8, KCNJ1, KCNJ5, KCNV2, KCTD13, KCTD20, KIF5A, KIFC1, KLF13, KLHDC7B, KLHL22, KMT2C, LAGE3, LAT2, LIMK1, LMF2, LRIG3, LRP1, LRRC45, LZTR1, MACROD2, MAFG, MAGEL2, MAPK11, MAPK12, MAPK3, MAPK8IP2, MAZ, MBD6, MBP, MED15, METTL1, METTL27, METTL9, MIOX, MIP, MKRN3, MLC1, MLXIPL, MMP19, MOV10L1, MRPL12, MRPL40, MTMR10, MVP, MYADML2, MYL6, MYL6B, MYO1A, NAB2, NABP2, NACA, NBPF11, NCAPH2, NDN, NDUFV3, NEMP1, NFIA, NFRKB, NIPA1, NIPA2, NOTUM, NPAP1, NPB, NPLOC4, NRXN1, NSUN5, NTM, NTSR2, NXPH4, OCA2, OPCML, OR10P1, OR4M2, OR4N4, OR6C4, ORMDL2, OS9, OTOA, OTUD7A, OXLD1, P2RX6, P4HB, PA2G4, PAGR1, PAN2, PANX2, PCYT1A, PCYT2, PDE6G, PDE9A, PDZK1, PHF1, PI4KA, PIM3, PIP4K2C, PKNOX1, PLCB1, PLXNA3, PLXNB2, PMPCB, POTEB, PPP1R27, PPP4C, PRB2, PRDM10, PRIM1, PRKAB2, PRODH, PRRT2, PSMC2, PTGES3, PTPRD, PUM3, PXT1, PYCR1, PYM1, QPRT, R3HDM2, RAB5A, RAB5B, RAC3, RANBP1, RBMS2, RDH16, RDH5, RFC2, RFNG, RFX3, RIMBP3, RNASE1, RNASE6, RNF115, RNF41, RPL10, RPL19, RPL41, RPS26, RTL10, RTN4R, SBF1, SCAPER, SCARF2, SCO2, SDR9C7, SELENOO, SERAC1, SERPIND1, SEZ6L2, SHANK2, SHANK3, SHMT2, SIRT7, SLC10A3, SLC16A3, SLC16A7, SLC25A1, SLC25A10, SLC26A5, SLC39A5, SLC51A, SLC7A4, SMARCA2, SMARCC2, SNAP29, SNRPN, SNURF, SNX19, SNX9, SOD2, SPIDR, SPN, SPRYD4, ST14, STAC2, STAC3, STAT2, STAT6, STK38, STX1A, SULT1A3, SULT1A4, SUOX, SYCE3, SYNGAP1, SYNJ2, TAC3, TAFA5, TANGO2, TAOK2, TBC1D22A, TBL2, TBX1, TBX6, TFRC, THAP7, TIMELESS, TLCD3B, TM4SF19, TMEM219, TMEM270, TMEM45B, TMT1B, TP53AIP1, TRABD, TRIM50, TRMT2A, TRPM1, TSFM, TSPAN10, TSPAN31, TSSK2, TTN, TUBGCP5, TUBGCP6, TXNRD2, TYMP, UBE3A, UBL4A, UBXN7, UFD1, VLDLR, VPS37D, WDR4, WTAP, XYLT1, YPEL3, ZBED4, ZBTB39, ZBTB44, ZC3H10, ZDHHC14, ZDHHC19, ZDHHC8, ZG16, ZNF236, ZNF516, ZNF74, ZNG1A

Column: msb0010-0774-sd23.xlsx-ASDgenes-HC_de_novo_CNV_genes_in_ASD
Genes (201): AATF, ABCC9, ADD1, ADGRB2, AP1G1, APBA2, AXIN1, BAIAP2, BCL2, CABP1, CACNA1B, CACNA1F, CACNA1H, CADPS2, CALB2, CAMK2B, CAMKK2, CAV1, CEP250, CFTR, CHRNA4, CHRNA7, CHRNB1, CIT, CLIP2, COX6A1, CPLX3, CRELD2, CRKL, CSF2RA, CSK, CSNK1D, CTBP1, CTNND2, DGCR8, DHODH, DLG1, DLG4, DLGAP2, DLGAP3, DLGAP4, DMRT3, DNAJC5, DNM1, DOC2A, DYNLL1, E2F1, EEF1A2, ELN, EPB41L1, EXOC3, FBXL20, FHL2, FLNC, FOXP1, FOXP2, FTSJ1, GABARAP, GABRA5, GABRB3, GABRD, GABRG3, GAK, GATA1, GCC2, GDI1, GMEB2, GNB1, GNB1L, GNG13, GOSR2, GRK5, GTF2I, HBA1, HBA2, HCN2, HCN4, HDAC1, HEATR6, HGS, HNF1B, HSPB8, HTT, ID1, IKBKG, IL2RA, IL3RA, ITPR1, KAT2B, KCND2, KHDRBS1, KLF13, KRAS, KSR2, LCK, LDHB, LEP, LIMK1, LRPAP1, LRRC4, MAFG, MAPK1, MAPK11, MAPK12, MAPK3, MAPK8IP2, MAPT, MBP, MED15, MED21, MED31, MET, MIOX, MVP, NCK2, NCOA6, NDN, NECAB3, NETO1, NLGN2, NLGN3, NLGN4X, NOS1, NOTCH1, NOTCH3, NPLOC4, NSF, OPRL1, P2RX4, P2RX7, PAK2, PALM, PCSK1N, PDE6G, PDRG1, PHLPP2, PLA2G1B, PLCG2, PML, PPP1R3A, PRKCZ, PRKG1, PRKX, PTPRZ1, PXN, RAB5A, RAC3, RAN, RBBP4, RELCH, RFC5, RGS12, RGS19, RHOF, RHOT2, RNF126, RPLP0, SBF1, SDC3, SERPINB8, SERPIND1, SEZ6L2, SF3B3, SFPQ, SHANK2, SLC35A2, SLC5A7, SLC6A3, SLC6A9, SMARCA2, SNAP29, SND1, SNTA1, SORL1, SPTAN1, STUB1, STX1A, SUV39H1, SYNGAP1, SYP, TBL2, TBX1, TESC, TJP1, TNRC6B, TP73, TPD52L2, TRAPPC11, TXLNA, UBC, UBE2L3, UBE3A, ULK1, VAC14, VAT1L, VLDLR, WAS, ZDHHC7, ZDHHC8, ZNF512B, ZNF7

Column: msb0010-0774-sd23.xlsx-ASDgenes-de_novo_CNV_in_non-ASD
Genes (504): AATF, ABCC1, ABCC6, ACAA2, ACACA, ACVR1B, ACVRL1, ADAM33, ADCYAP1, ADISSP, ADORA3, ADRA1D, AHCYL1, AHRR, AIFM3, AK3, AKNAD1, ALDOA, ALX3, AMER1, AMER3, AMIGO1, AMPD1, AMPD2, ANGPT4, ANKRD33, ANKS1B, AP4B1, AP5S1, APPBP2, ARHGAP28, ARHGEF4, ARID3A, ARL13B, ARL6, ARVCF, ASB12, ASPHD1, ATG101, ATP5PB, ATP9B, ATRN, ATXN7L2, AVP, AZU1, BCAS2, BCAS3, BCL11A, BCL2L15, BLK, BMERB1, BRD10, BRIP1, C16orf54, C17orf78, C1orf162, C20orf141, C20orf96, C22orf39, C9orf72, CA4, CACNA1C, CAPNS2, CAPZA1, CASQ2, CCDC83, CCDC89, CD274, CD53, CDC25B, CDC37L1, CDC45, CDCA2, CDH12, CDH13, CDIPT, CDK11A, CDK11B, CDR2, CDRT15, CDRT4, CDS2, CELSR2, CENPB, CEP20, CEP85L, CEPT1, CFAP276, CFAP53, CFD, CHCT1, CHI3L2, CHIA, CIMAP3, CLCC1, CLDN3, CLDN4, CLDN5, CLIP2, CLNK, CLTCL1, CNTN4, COMT, COX10, CPXM1, CRBN, CREBZF, CRKL, CRYBG3, CSDE1, CSF1, CSMD1, CSNK2A1, CSTF2T, CTNNA3, CTTNBP2NL, CXXC1, CYB561D1, CYFIP1, DCLRE1B, DCP1B, DDRGK1, DDX20, DDX52, DEFB128, DEFB129, DEFB132, DENND2C, DENND2D, DGCR2, DGCR6L, DGCR8, DHFR2, DKK1, DNAAF9, DOC2A, DOCK5, DRAM2, DUSP14, DYNC2I1, EBF4, EEF2K, EEIG2, EIF4E3, EIF4H, ELAC1, ELANE, ELAPOR1, ELN, ENOSF1, EPHA6, EPS8L3, ERMP1, ESS2, ESYT2, FAM110A, FAM167A, FAM168B, FAM20C, FASTKD5, FGF22, FKBP1A, FNDC7, FOXP1, FSTL3, GABRR3, GARIN6, GATA4, GDPD3, GFRA4, GGNBP2, GLT1D1, GNAI3, GNAT2, GNB1L, GNRH1, GNRH2, GP1BB, GPR137B, GPR148, GPR61, GPSM2, GSC2, GSTM1, GSTM2, GSTM3, GSTM4, GSTM5, GTF2I, GTF2IRD1, GTF2IRD2, HCN2, HEATR6, HENMT1, HIPK1, HIRA, HIRIP3, HNF1B, HS3ST3B1, HSPA12B, IDH3B, IL5RA, INKA2, INO80E, INSL4, INSL6, INTS2, IQCH, ITGBL1, ITPA, JAK2, KANK1, KBTBD8, KCNA10, KCNA2, KCNA3, KCNC4, KCND3, KCTD13, KCTD9, KISS1R, KLHL22, KLHL6, KRT7, KRT80, KRT81, KRT83, KRT86, LAMA1, LAMTOR5, LAS1L, LAT2, LHX1, LIMK1, LIPG, LPCAT2, LRIF1, LRIG2, LRRC30, LZTR1, MACROD2, MAGI3, MAP2K5, MAPK3, MAPK4, MARF1, MAVS, MAZ, MBD1, MBL2, MC4R, MCF2L2, ME2, MED13, MED15, MED16, METTL27, MEX3C, MICA, MISP, MLANA, MMP2, MMP23B, MOSMO, MOV10, MPV17L, MRM1, MRO, MRPL40, MRPS26, MTMR8, MTMR9, MYBPHL, MYH11, MYO19, MYO5B, NAALADL2, NACA2, NADK, NBPF4, NBPF6, NCAM2, NCAPG2, NCF1, NDE1, NEIL2, NFATC1, NGF, NHLH2, NID1, NIPA1, NIPA2, NLGN1, NOMO3, NOP56, NR4A1, NRAS, NRSN2, NSFL1C, NSUN3, NTAN1, NTNG1, NTNG2, OLFML3, OR10A2, OR10A5, OR2AG1, OR2AG2, OR5AC2, OR5H1, OR5H14, OR5H15, OR6A2, OVGP1, OXT, P2RX6, PAGR1, PALM, PANK2, PAPOLG, PCED1A, PCNA, PDCD1LG2, PDXDC1, PDYN, PDZD9, PEX13, PHTF1, PI4KA, PICALM, PIGW, PLEKHB2, PLGRKT, PLN, PLPP6, PMAIP1, PMP22, POLR3E, POLRMT, PPM1D, PPM1J, PRG2, PRKG1, PRKN, PRMT6, PRND, PRNP, PRODH, PROK1, PROKR2, PROS1, PRPF38B, PRRT2, PRTN3, PSMA5, PSMF1, PSRC1, PTBP1, PTPN22, PTPRA, PTPRM, PTPRN2, PUS10, QPRT, R3HDM4, RAD21L1, RANBP1, RAP1A, RASSF2, RBCK1, RBM15, REL, RERE, RFC2, RHOC, RIC1, RIMBP3, RIOX2, RLN1, RLN2, RNF126, RNF24, RRN3, RSBN1, RSPO4, RTL10, RTN4R, SANBR, SCARF2, SCRT2, SDCBP2, SDCCAG8, SERPIND1, SEZ6L2, SIGLEC1, SIKE1, SIRPA, SIRPB1, SIRPB2, SIRPD, SIRPG, SKA1, SLC15A4, SLC16A1, SLC16A4, SLC22A15, SLC23A2, SLC25A1, SLC25A24, SLC35E2B, SLC35G5, SLC45A1, SLC4A11, SLC52A3, SLC6A17, SLC6A2, SLC7A4, SMAD3, SMAD4, SMOX, SNAP29, SNPH, SNRPB, SORT1, SOX12, SPATA6L, SPEF1, SPN, SRXN1, ST7L, STK35, STRIP1, STX19, STXBP3, SYCP1, SYNRG, SYPL2, SYT6, SYTL2, TAF13, TAF3, TAFA3, TAMALIN, TANGO2, TAOK2, TBC1D20, TBX1, TBX2, TBX4, TBX6, TCF15, TEKT3, TGM3, TGM6, THAP7, TLCD3B, TMC2, TMEM126A, TMEM126B, TMEM132D, TMEM167B, TMEM219, TMEM230, TMEM270, TMEM74B, TRIB3, TRIM33, TRMT2A, TRNT1, TRRAP, TSHB, TSPAN2, TSPOAP1, TSSK2, TXNRD2, TYMS, UBE2F, UBL4B, UBOX5, UFD1, UQCRC2, USP32, VANGL1, VAV3, VIPR2, VPS16, VWA3A, WDR47, WDR77, WNT2B, XKR6, XYLT1, YES1, YPEL3, ZC3H12B, ZC4H2, ZCCHC3, ZDHHC8, ZFPM1, ZNF343, ZNF469, ZNF518B, ZNF569, ZNF74

Column: msb0010-0774-sd23.xlsx-ASDgenes-rare_CNV_in_ASD
Genes (342): ABCA13, ACACB, ACP1, ADAMTS2, AGAP1, AGBL2, AGPAT5, ALDH1A3, ANKRD10, ANKRD30B, ANKS1B, APOB, APOH, ARHGAP10, ARHGAP6, ARHGEF26, ARHGEF7, ARID1A, ARMC1, ASS1, ATP2C2, ATP9B, ATRNL1, B3GAT1, BCO2, BNIP3, BTG3, BTRC, CA2, CA6, CAMK1D, CAMK2B, CAMK4, CAMTA1, CAND2, CAP2, CAPG, CAPN14, CASK, CCDC83, CD6, CD69, CDH6, CDH8, CEP164, CEP89, CHD2, CHN2, CHRNA3, CHRNB4, CHST11, CHSY1, COBLL1, CRIM1, CSGALNACT1, CSNK1D, CST1, CTDP1, CUL5, CXCL13, DCDC1, DCDC2, DCT, DCUN1D4, DDX53, DEFB109B, DEFB115, DEFB116, DHTKD1, DHX35, DLGAP2, DMRTA1, DMXL1, DNAH14, DNAJC24, DSC3, DSCAML1, DSG3, DSG4, DYNC1LI1, EDARADD, EHD3, EHHADH, ELMOD3, ENPP6, EPHA6, ERBB4, ETFDH, EVC2, EYS, FAM25G, FAM47E, FANCM, FAT1, FBXL20, FBXL7, FBXO25, FBXO42, FER, FGFR3, FHIP1A, FNBP4, FRG2C, GAL, GALC, GALNT9, GALNTL6, GEMIN8, GHR, GLRA2, GNA12, GOLM2, GPC6, GPM6B, GPR52, GPR82, GRM7, GRM8, HCN1, HLA-DQB2, HMGN4, HNRNPD, HNRNPDL, HSDL2, IFT56, IKZF2, IL2RA, IMPA2, ITPKB, KCNV2, KDR, KIAA0319, KIF24, KLHL1, KLHL27, KMT2C, LACTB2, LAMA4, LATS2, LIPC, LRRC30, LRRK1, LRRTM4, LUZP2, LY86, LYPD3, MAN2A1, MAP3K13, MAST2, MBD5, MBTPS1, MCC, MCPH1, MDM2, MEAK7, MNAT1, MON1B, MPHOSPH6, MPV17L, MRE11, MRPL15, MSX2, MTFR1, MTNR1A, MTUS1, MYLK, MYOC, MYT1, NDUFS4, NEK11, NFAM1, NME6, NMNAT2, NTSR1, NUDT3, OLFM4, OR4C12, OR4C13, OR9K2, OVOL2, PCDH8, PCMTD2, PDE3A, PDE6A, PDLIM3, PFKP, PGBD2, PGM5, PGS1, PIBF1, PICALM, PINX1, PITRM1, PLCB4, PLD5, PLEKHO1, PLPPR5, PNLIPRP3, PPARGC1B, PPIAL4G, PPP1R12A, PPP2R2D, PPP3CB, PPP4R2, PPP6R3, PRIM2, PRKACB, PRKCA, PRMT2, PRPS1L1, PRSS12, PSD3, PTCHD1, PTGIS, PTPN13, PTPRC, R3HDM1, RAB21, RABGAP1L, RANBP3L, RASAL2, RBM17, RC3H1, RCBTB1, RCL1, REPS2, RFPL4B, RGS7, RNASET2, RNF121, RNF213, RPA1, RPGRIP1, RPS6KA1, RPS6KA2, RTN4RL1, RXRA, SACK1B, SCARB2, SCFD2, SERPINC1, SETMAR, SH2D4B, SH3BGRL, SH3KBP1, SH3RF3, SH3YL1, SHANK2, SHKBP1, SLAIN1, SLC15A1, SLC15A3, SLC16A1, SLC16A3, SLC1A1, SLC22A9, SLC25A17, SLC25A52, SLC30A8, SLC35B3, SLC35E3, SLC38A8, SLC39A9, SLC44A5, SLC5A4, SLC7A9, SNX13, SOCS3, SOD2, SORBS2, SPAG16, SPEF2, SPIDR, SPTBN4, SPTLC3, ST13, STARD4, STOX2, STXBP5L, SULF2, SULT1B1, SVIP, TACC3, TAFA2, TBC1D22A, TBC1D5, TDP2, TEX101, THRB, THSD4, THSD7A, THSD7B, TJP2, TLR3, TMEM106B, TMEM158, TMEM18, TMEM40, TMTC4, TP73, TPD52, TRPM3, TSHZ2, TSPAN9, TSSK1B, TTC23, TTC3, TTN, TUBB2A, TUBB2B, UBAP1, UBE2L3, UGT2B11, UGT2B28, UGT2B4, UNC5C, UNG, USP54, VAV2, VPS45, WDFY2, WDR72, WNT11, WTAP, XKR9, YKT6, ZBTB18, ZC3HAV1, ZEB2, ZNF329, ZNF467, ZNF486, ZNF589, ZNF665, ZNF674, ZNF677, ZNF692, ZNF83, ZNF85, ZNF99, ZRANB3, ZSCAN18
